Paper: PMC12721125 (part 19 of 164)
Source: Rummagene, which extracts columns of genes from supplementary tables. Genes are given as human symbols even where the study used another organism, and not in the table's order.

Column: peerj-13-20467-s006.xlsx-c5_go_v2023_2_Hs_symbols-Unnamed_59
Genes (2055): APLNR, CHMP6, VPS35L, ALS2, SDC1, OSR1, CCN3, SRC, TMEM178A, RPTOR, VDR, CD81, RPN2, GSK3B, DEFB108B, TNF, NDUFA3, KBTBD7, SDK1, NT5C3A, ARAF, STIL, WNK2, SPAST, TMED10, BIN1, GHRHR, BCL2, LAMP1, RUNX1, NSUN6, CIMAP3, CR1, JHY, CUL3, MRPL35, MYC, SLC51B, EDA2R, ARHGAP1, OPN3, IDS, TBX6, COPB2, HMGB2, FBXO45, BLOC1S6, FCER1G, CASP14, WBP2NL, TTK, DDX39B, EHD1, HSH2D, CACNG7, GAA, HSP90AA1, LAMB4, ALG13, AMPD2, PARP8, NTRK1, PRTN3, BAG5, RDH10, CABP5, CCNE1, TERB2, ADRB1, HSF1, DNAJC5, C9orf72, CYP1A1, SSH3, ARF4, FLNC, ATXN1, PSAP, ATP8A1, SESN2, SIRT2, MED13, NOD1, CTNND2, SLC27A2, DZIP3, ATL3, ARF6, BCL9, SASS6, CD300A, CAMSAP2, CYP7B1, GNA11, SENP2, GP1BA, FSTL4, DKK2, FGF9, ALG2, IL12RB1, OR6C6, SOX18, SRD5A1, FIS1, GRIN1, PPM1B, FOXO4, IL12A, CDH15, CLASP2, IFNA2, IL2RA, TRAPPC4, ATAT1, RGS2, RELN, TMSB15C, MMP23B, ST6GAL2, INPP5K, PF4V1, LPCAT3, FABP4, CCR1, NT5C2, SRSF6, CDC42SE1, CDC42EP5, CD38, MORF4L2, REEP5, ELN, NDST2, DGKQ, CST9L, ZMPSTE24, KIF23, TSSK1B, TNFAIP3, FAP, HPGD, CAV1, LMX1A, POLDIP3, DNASE1L2, HSP90AB1, IL15RA, IL17RC, MET, DMBT1, DLG1, LRFN2, PEF1, EID3, RBBP5, UPP2, IL6ST, ASPM, DVL1, SRM, APOOL, STON1, IL23R, NF1, GMNN, HOOK2, C7, SMTNL1, FSHB, DCP2, DEFA1B, FADS3, TNNI3K, OSCP1, CDKN2B, TESK1, CORO1A, THOC2, TH, GSDMB, CA4, CDH5, PRIM2, PDE10A, FOS, NETO1, BTG1, MAPK9, PRDM13, PRKACA, MAPKAPK2, SLX1B, RIGI, SNX2, GRB2, FBXW8, SLC12A6, NSUN4, USP16, ROR1, ANO1, CXCL6, EIF2S1, FFAR2, AQP7, GSN, GNA12, GNA13, ATOH8, TAF11L8, TUBGCP6, DBH, NEDD1, ECHDC1, ADAM10, NOS3, PHOX2B, LIAT1, S1PR1, SLPI, MAGOH, CCR9, GHRL, XCL1, CDC73, SNAI1, TIMM29, MAP2K4, NRP1, NMI, CTDP1, FRK, NPR1, FUT7, CYB5R4, SFTPA2, P2RY12, PTPRC, C1QBP, EIF2AK3, BORCS8, NSMCE3, EIF4E3, TSC22D3, USP14, AR, CSF1, GRM6, BCAP31, ROS1, PLK4, KCNA5, EIF3M, CERS2, CTSZ, ATAD2, CIB1, CNOT1, EMD, CD200R1, THRA, CDK8, SNU13, TSPEAR, LIG4, PLN, ORMDL3, NUDT16, ANXA8, FOXM1, TBX1, BIRC2, AHCYL1, FABP5, LHX1, SPATA22, CISD1, BAG4, CRYBA4, CASP9, TRIM38, PCDH8, MRPL44, C20orf173, P2RX4, SMARCD1, ANGPT1, DKK3, COLEC11, CYP2D7, MAGEA11, ASXL1, MAP9, CASQ2, GTF2H1, AGRN, PIAS3, JAG1, INMT, DHX15, FABP9, MESP1, BBX, DAAM1, CAPN2, IFNG, B3GALT1, LRRC52, PARP3, FBXO43, MAP4K4, HDAC8, GNAI3, ESRP1, ANKS4B, IVD, APOO, PCBD2, NPTX1, LHCGR, CCL3, HCRTR2, THOC1, NAA10, CASK, TSPAN18, LAPTM5, NPPA, CD207, NSFL1C, CCNT1, MLH1, NEIL2, SH2B1, SIRT1, CCR7, AXIN2, CYFIP1, MLH3, PGAP3, EXOSC7, TIE1, MAPK15, CUL4A, PLEK, UCP2, EXOC1, RRAGA, FXYD7, DPEP2, FBXO7, FPR2, CHDH, AFG3L2, NAPEPLD, RFFL, KDM1A, ALKBH1, RPSA2, AKAP5, DYNC1H1, ACSM2A, PKP2, ARNT, SLC5A7, HMOX1, JMJD6, DYNC1I2, FGF13, AGPAT2, SFRP2, ZNF205, TMIGD3, CYP2W1, MMS19, CYP26B1, GALNT13, ANXA1, ING4, SLC7A9, ST8SIA5, DHCR7, AXIN1, CYP2C18, ANKLE1, GOLGA8O, DNASE1L1, RBPMS, SPEF1, HGF, GOT2, CTPS1, SYP, WBP2, LMAN2L, F2RL1, ATP2A3, FGFR4, TEFM, SUCLG2, FAM162A, CFP, TAP2, KMT2A, AMIGO2, HEY2, MPC2, NFKBIZ, PYCARD, ANAPC2, C11orf65, EPHA4, TNFSF4, KLK8, PPP1R9B, NTSR1, DOCK2, SULT1E1, SPAM1, BRCA2, RIMS3, FXN, BRK1, CIBAR1, FKBP1A, FGD6, FGF10, SLC25A27, NFKB1, CDK5R1, BHMT2, ELOVL2, ARPC5, SERPINE2, CNTFR, TMLHE, CSF3, LRPPRC, FZD7, MED1, RBFOX1, IFT122, STXBP3, EFR3A, BDH2, DCTN1, SGSM3, BCCIP, SYT8, OXR1, SCARB2, NOTCH1, DNA2, CFAP20, SMARCB1, NDUFB3, MYO7A, NEU3, EXOC3L1, SEPTIN7, RBP4, CH25H, CD226, CCDC66, CLBA1, CD200, CRK, MT-ND4L, CAV3, DMAC2L, CYP4F12, SHFL, NCOA3, NPR2, KLHL15, CNTN2, KASH5, PENK, TGFB1, GRHL3, GLB1, POF1B, ATP7A, PON3, KIT, CCL2, NDUFS7, SOCS5, CXCR4, CAPZB, FOXL1, STX5, FDX1, CCL18, CALM1, ELF4, ZEB2, MRPL9, AP5M1, SOX10, PMAIP1, ILKAP, CYLD, GZMH, MNDA, NIPSNAP2, IFT80, ASCL1, KDM7A, HOXD1, KDM6B, TMEM102, PABPC4, SNCA, PLA2G4B, ATAD1, AMPD1, PTCH1, TERB1, ETF1, EIF3E, GABRG2, GGH, QRICH1, ANK3, DUSP19, IRX2, AVIL, CDH1, KCNE5, ARHGEF2, S100A13, RNF213, DSG4, MTHFD1, OSTC, CRHR2, DCDC1, NECTIN1, ATP8B3, TRPV1, BIRC3, ARID2, BICD2, VAMP3, EPDR1, CALM2, XKR5, RCC2, CDK1, LDLRAD4, ARID1B, SLITRK6, KRTAP10-9, NEUROD6, SLC35B2, CHAC2, CBLB, APOBEC3G, PRKN, C3AR1, BRAP, UNC13D, PDGFRB, OPA1, GPD1L, ACOX2, CDC42EP2, COL3A1, BMP10, RGS4, SOD2, TFAP2B, HNRNPK, HLX, TP53BP1, DEFB4A, CARTPT, CRKL, LYPLAL1, RBPJ, NFATC1, PLA2G10, FXYD3, YEATS4, FOXA2, TARBP1, ATP6V0E2, RPP38, PTK2B, ANTXR1, EPHB3, DBF4, RPS17, EDN1, PARD3, CDK2, PLCB1, GP9, ALG6, GNL3L, MOGAT2, CRBN, SEMA3B, JAM2, DMTN, RTL10, SLC60A2, TSPO, DENND4C, GFRAL, TENT4B, MED22, CCDC47, TFRC, BARD1, DDIT4, TMEFF2, PLAAT1, PPP3CA, LRP4, MTOR, TMEM64, IRX3, BICD1, DCN, APBB2, ULK1, IL1B, MED4, CS, JUP, BGLAP, ALOX15, PPP2R1A, FAT3, LPAR6, SSB, IFNA8, HPRT1, RCN3, LAMB1, AMELX, GBGT1, LSM11, CNOT6, CYP1B1, DHFR, POU2F1, XPO4, STAU1, CCL17, TRMT2B, PIK3CA, GLI2, PTCH2, TRIM28, SLC30A10, CDKN1A, ATP2B3, H2BC3, NAP1L1, HYAL2, ELOVL4, HAX1, HNRNPD, CYP3A7, TPM1, AQR, TAF4B, PFDN1, ATG12, POTEF, ATP6V0D2, ZDHHC21, PRKAA1, BHLHE41, BRSK1, FGF6, APOC1, HOXA13, SPN, ASB9, MUC17, HFE, FDXACB1, SPTAN1, ATAD3A, BECN2, SLC18A3, CEP295, ATP6V1E1, ANO6, DAB2, NAPRT, NDUFA12, NR1H3, HRG, DNM2, CD40, SLC1A5, MDH1, LITAF, ATP2C1, DAXX, XRCC3, BAD, TRAF3IP2, COIL, PROX1, PRDX2, SEPTIN8, FN1, CCDC40, RAB11FIP5, ANGPTL3, RAB11A, OR10G3, ESR1, NKX2-3, ANXA2, KCNC3, INSL3, HESX1, FOXO1, RPS14, EZH1, ST3GAL4, SPHK1, FGR, DBNL, PRKCZ, UTP11, SHROOM3, SERPINB4, NET1, KIF4B, CALR3, MLXIPL, MFSD12, BCO2, NDEL1, TANK, CCL3L1, ZBTB7B, ARG1, LCMT1, EMB, HPS1, CBFA2T3, S1PR4, NLE1, TACR3, PLA2G7, RUNX2, CDK5, SCAPER, ATP13A4, IMPACT, ATP5F1C, TMEM108, CITED2, SLC4A7, DAP, GRP, SIRT5, IRS1, WT1, HACD2, ASH1L, KLF4, SLC71A1, HLA-DRA, APOE, MCL1, DNAJC15, DDX52, TAX1BP3, EIF2B2, MICOS10, SREBF1, ARID5A, MEAF6, EPB41L1, MRPS23, LIMCH1, AQP8, NUB1, ARFGEF1, TOR1A, IHH, NUP214, VPS16, EIF3I, WNT3A, KMT5B, KCNJ8, SCN8A, WDR43, VHL, IL13, CDH3, SMARCD3, HMGCR, NUDT16L1, PKNOX2, CD28, NAA40, GREB1L, CATSPERD, PPP4R4, MYH7, FBN2, FABP1, BRAF, SPATA6, STMN2, SRGAP2, YY1, P4HTM, CRIPT, GLIPR1L1, RNFT1, MAFB, CD99, MTMR4, SCCPDH, INVS, HDAC2, JAK2, PHB2, MFSD2A, KHSRP, SPCS3, ARHGAP11B, XRCC5, POU4F1, POLR2G, IL1R1, SQSTM1, CCDC57, OAS1, UBE2Q2, DAB1, BRSK2, HAP1, LYZ, RPS3, CEACAM1, ALDH18A1, NFKBIA, CCL19, NDUFC1, EYA4, ENOSF1, PSEN1, ATP6V0B, VPS37D, FADD, CX3CR1, DENND1B, GRN, CLDN15, GRXCR1, KCNJ1, PACSIN1, PKD2, PHC1, BMP1, TBX2, AGTR2, CHID1, CHRNB2, NPY1R, DBN1, SCNN1A, RYR3, EMC6, TMEM132E, RAB8B, BLTP1, CCR5, ASPA, S100PBP, MPP1, CAPG, ERO1A, SLC47A2, BCL6, TKTL1, ITCH, DIABLO, PIN1, FOXF2, AP3M2, LRRTM1, RNF2, GAPDH, MC3R, EMILIN2, CENPT, SMAD7, DMRT1, GRK4, PTPRJ, APOB, TMEM17, TPCN2, RNF152, OR10V1, CLIC2, HSPB1, CACNG8, RRP7A, POU4F2, RIPK2, DMRTC2, AKAP3, SEMA3A, PPP1R3G, DRD3, ROBO1, RCOR1, SMAD3, CLU, TFIP11, VPS54, TRARG1, LAG3, NECAB2, BBS1, KCNJ16, HAUS1, GABRB1, LTF, CALB2, PHLDA3, CD19, KRT18, TMEM126A, GUCA2A, GCLM, ASIC2, CCDC117, FOXK2, FERMT1, DKKL1, DSCC1, CNOT11, SH3RF1, SLC16A9, EQTN, NPC1, LHX8, SMAD2, MAPDA, GOLGA7, AP1G1, ATR, ARHGEF11, ILK, FLNA, SHROOM1, TAOK2, CIDEA, ERP29, ULBP2, MARCHF5, SDC4, DPPA3, DDR1, SAP30L, MUL1, PSMC2, CTNNB1, CEP57L1, MYOG, PCK2, CLDN8, CENPX, MAPT, SF3B2, STK11, EPN3, LTBR, TNFSF18, PRDM6, ARHGEF10, MYOCD, COG2, CYP4F2, FMR1, BIRC5, SLC5A3, CTF1, TP53, IL27, USP17L2, B3GNT2, KCNJ2, HHIP, AP2A1, SCGB3A1, USP12, ATOH1, NDUFA2, CRHBP, GHSR, BDKRB2, GATA6, SFTPD, SUMO1, LCE3E, MSX1, CEP57, CDH4, CLEC4C, FCRL3, TRIM5, H2BW2, PIF1, ATP6AP2, GPC3, DDX3X, DUSP23, TAL1, ECHS1, AMBP, FOXF1, PLEKHA1, DMD, RAMP3, MAVS, C2CD5, ALDH4A1, CRB1, MRPS14, ARPC4, CD55, RBM10, TLR7, RBM46, ITGB1, C1QTNF1, RACK1, ARHGAP42, GNAQ, NR1D1, LSM4, ATP1A2, EPHA2, PTPN11, ATP7B, RPS5, SPTBN4, BCL6B, PSMD13, ICAM1, AVP, MKS1, ARHGEF10L, OSR2, RADIL, DRC2, STAT6, CHEK2, EHD4, KLHL18, DDX1, ARID1A, BRCA1, BUB3, FGF2, ARHGEF5, PRKG1, ENPP2, TRIM44, CAMK2N1, TECR, UNC13B, IL10, BLMH, GNPDA2, LLGL1, NUP35, KIF13A, LEP, KIF26A, CLEC4E, CABLES1, INHBA, TGFBR2, TOP1, E2F7, MAP1A, SUPT6H, MAGED1, ASXL2, SACK1D, GSK3A, HIPK3, KIF3B, MID1, NPAP1, HTR3D, AKNA, SFXN3, YBX2, RIPK1, OSBPL5, CAV2, GATA2, ERRFI1, SOX4, MSL2, HJV, TMEM238L, IFITM3, IL6, IL2, CYP4A11, HIPK2, GABRA2, GDNF, EXOC6, DPH3, DNAH14, ATP2B4, PROM2, DCAF8, CPEB2, THBS1, P2RX1, DYRK1B, HYAL3, TNKS, GCH1, RCOR3, CHMP4C, FAM107A, ARFGEF2, PAFAH1B1, LRFN3, TAF11L13, LPIN1, SNCG, FUCA1, GRIK3, OSBPL2, HCN1, FCER2, DLGAP5, INO80C, APCDD1, LIG3, JUNB, KIFAP3, SLC7A8, COMP, RAD51, NANOG, ANXA3, IL23A, FAS, SULF1, MRPL42, CCL8, PRDX6, TAS2R42, BNIP3, BLK, FIGNL1, NEK6, RHOU, VEGFA, GIGYF2, BARHL2, IL12B, OR10A5, CD1D, KAT2A, HPCA, SETMAR, ENPP3, FIRRM, ATL1, TRIP11, SCTR, CXCR2, HS3ST3B1, RAB9A, PYGO1, TRIM27, HELLS, PTPN22, MAL, ZEB1, VPS4B, SPRR3, ATP5MC3, ADCY3, GFAP, ZFAND5, TRAF6, MAPK8, WNT5A, HNF1B, CEMIP, NQO1, CDKN1C, USP44, CD33, HELB, H3C3, DNMT3A, NTRK3, CYP2J2, PHLDA2, GLUL, AMH, GOSR2, PYDC5, SLCO3A1, CHST10, PPARG, ARFIP1, KLF15, SMYD2, MGP, WDR1, CD74, CNOT2, GPLD1, TRIM21, PRSS2, IQGAP3, BRD1, CAMK2D, CDC7, DGKG, GATA3, CARMIL1, AP3B1, ARMC2, GRIA4, ZDHHC3, HDAC6, SELENON, BCL7A, ATP8A2, COL8A1, ERLEC1, CCL26, CBS, LAMTOR4, TNN, CBL, EPG5, BBS4, SYT17, LZTS3, ITGAX, CLP1, PORCN, METTL16, NOS1, CCNB1, ITGA1, INSR, LAMA1, GPSM1, NANOS3, PML, CCL5, DEFA1, CHMP1A, MDK, ANXA11, TRAP1, PFDN4, PARVB, RIF1, RBM25, ARHGAP9, APCS, CCL3L3, RBM4, FCGR2B, GPR171, BLOC1S1, DTL, FBXO4, BZW2, LRRC14, KCNB1, INSM1, COA8, ATAD5, TLR3, GPAM, CPNE9, SEC16A, SCN2A, CACNB4, PLAAT3, GRIN2A, DMC1, ASPN, BORA, GCNT4, CARD14, LDLR, NDUFB1, PTPN12, PMPCA, PNMT, PARP14, HBEGF, CACNG3, FGFR1, GFER, ATP5PB, NDUFB10, DDX60L, APOA4, EXOSC10, PID1, NAAA, FITM2, CDC27, CELSR1, ADCY8, PPAT, MIF, CRP, CHAMP1, CD177, COX15, PPP1CB, SIRPA, ATP2B1, CES1, SOX9, C6orf89, RS1, ITGB2, EME1, HTRA2, RPS27, BOK, CHAC1, GIPC1, COX5A, MMP8, MAD1L1, PPARD, SVIP, TLE6, DDX27, AIRE, DUSP1, FKBP4, NR3C1, RAB38, UBE2C, IGF2, PTX3, S100A4, PAIP1, CHSY1, WWTR1, NLGN3, ACO2, BMI1, PABPC1, SLC2A8, APOC2, DUSP7, PRMT8, MED20, KRT33A, SERPINC1, CALCRL, TP63, ID3, ANLN, SP1, ANG, DYNC1LI1, SLC2A4, MTMR3, USP33, GNA14, GAS6, SHLD3, SPSB2, LYAR, LMOD3, FER, ALDH1A1, CNTNAP1, NAGLU, KCNH6, BACE2, CMKLR1, ZNF516, MMP2, GBP7, VCAN, DMAP1, CD3D, POLL, JMJD1C, DEFA3, SASH3, FOXP1, BMP4, RAET1E, CHPT1, DAO, RINT1, LRRN3, VAPA, B2M, MORC2, RASEF, DNAH5, SAMHD1, RC3H1, CHCHD2, COQ4, SNX4, F2, MRTFB, EFCAB9, SKAP1, MTNR1A, C5AR1, B4GAT1, PKD1, FBXL2, BEST1, CCL4, ASPH, CLEC3B, MAP3K4, MAOB, ACADVL, COL11A1, STAU2, FAM20C, CREB1, SPR, ATP11B, HBE1, EFNA5, PNPLA5, EPC2, ZZZ3, TACSTD2, ARL2, E2F2, SLN, SPART, EZH2, ANXA4, TMEM179B, SLCO1B3, GPR158, SLC38A11, ITGA8, F11R, GCSAML, PFKM, PARP16, ARHGAP12, CXCL11, FLNB, COX7B, CFAP96, HTR6, ATP5MGL, OPN1LW, MAD2L2, DAPK2, CLTB, ATP6V0C, SH3BP5, PABPC4L, BMX, POLR2L, GOLGA8M, GPAT2, FES, EIF2B3, SAV1, RHBDD1, CACNB2, CAST, SIRT6, CFTR, FLT3, NDUFB7, TBPL1, IL7, SHOC1, COX7A2L, CSF2, HPN, STBD1, CTDSP1, CCNT2, ADCY6, GLI1, PLEKHA4, TAOK1, TMEM107, WNT11, ANOS1, SEMA5A, TOMM40, FXR2, LY6G6D, PDX1, TAF5, CDON, SLC2A13, CELSR3, KCNH2, ATAD3B, CYP4F22, LRRK2, GRIN2C, DDX4, SAXO1, S100A7, BDNF, RORA, DNAAF1, RPLP0, PLAA, CD86, IGSF11, CRLF1, HOXB5, NEU4, ALDH2, BANK1, PARK7, OVOL1, KIF22, FGF1, VTN, BAIAP2L1, FOXC2, CHRNA7, DDAH1, CD68, ARHGEF7, MT-ATP6, ACOT1, KLK1, DNAH12, BID, CCN1, OVOL2, C2CD4A, SHH, SYNGAP1, FGFR2, PVR, NUP93, ATP8B1, BMPER, PIGL, DEFB106A, ALB, LMF1, ASAP1, NT5C, IL33, RAMP2, NLN, LGALS8, RB1, SERPINA12, INCENP, ATP1A1, NOS2, STX7, LRP2, GLUD2, MTA2, NDUFAF1, NUPR1, CORO1C, BSX, KRT7, BMP2, DAP3, BMP7, NDUFA11, ATP5F1B, DAGLB, XPO5, UNC5A, SIT1, DLL1, DALRD3, PPP1R3A, NKX2-5, GPX1, VEGFB, BUD31, SLC25A17, TCTN1, ITGAM, ENPP1, DAG1, BTN2A1, ZFP36L1, KLRD1, DCSTAMP, OCA2, BCHE, USP15, CAMK4, CNTF, MEF2C, ITGA4, CBX4, ASB3, GPR37L1, BCL2L11, SNRPE, KLRK1, TLR4, DNAJB6, IGFBP5, RPS29, BIRC6, IL18R1, AKTIP, SLC6A5, PTCHD1, DGAT2, EXT1, LTBP3, CCL28, NEURL1, CLOCK, CD40LG, CAMK2N2, TWIST1, TIRAP, DRD2, DMRTA2, BMF, SNX12, GLYCTK, CTDNEP1, ANXA5, PTTG2, EFR3B, ARHGAP44, FAM20A, MBD4, NONO, THBD, CHRNA9, KCNC4, PPFIA2, KLK7, OAS2, GADD45A, ST6GALNAC3, SPTBN1, PLEKHM2, GABRQ, JAM3, CASP4, ARHGAP5, EPPK1, MEGF8, NLGN1, SLC28A3, HLA-DQB1, HUWE1, ACOX1, ZFP91, CALR, ALLC, BMPR2, AMBRA1, JAK3, CA3, GSKIP, S100A8, IRAK2, AREL1, DAZAP1, PARP1, KLF6, KRT82, OR2A4, PSPN, CCP110, GBP2, KRTAP4-8, IFNL1, ID2, IL10RB, HIF1A, RAB26, NEDD4L, CDKL5, ACSM2B, DDR2, IFNL3, CLSTN1, H2AX, FBXO11, FSIP2, DDIT3, CLN3, MYD88, CAT, CARD10, DHX9, TRIB1, SRMS, HSPB2, HMGN2, SLC22A17, CACNA2D4, PDIA3, MYO1E, DDX17, ROCK2, NRCAM, MAP1B, RBMX, TTC36, CXCL12, CD44, RFC3, STX11, TNFRSF14, OOSP2, CFHR5, PLP1, POLDIP2, GABRA1, ELOB, SIK1, CD4, APH1A, SPOCK1, CNN2, TRIM68, HIP1R, GRIA1, KIF14, DSP, IDUA, DOCK8, ATG5, FGF22, TIPRL, SLC30A1, PIK3R1, ATP1B1, CDK3, GPAT4, PARP9, SRF, SERPINE1, CLEC4A, KCNJ14, TLCD2, TREM2, HECW1, TBX21, CHRND, SMYD3, CYP3A4, GSDMD, ANXA9, BCL11B, SLC2A3, ARHGAP36, PTAFR, HBA1, RHOA, CNR2, SF3B1, CBX5, UFL1, PRKAG2, PRMT5, MICAL2, CHD7, EXOC7, CHP1, STXBP1, CHMP3, SYNE1, STT3B, NRBF2, MECP2, CYTH3, ZPR1, KAT7, PRPF19, PLXNA4, MALT1, FZD5, ARTN, CDC14A, SKP2, TNFRSF13B, SLC12A2, COMT, H4C14, MMD2, COL4A3, PIK3CD, STX1A, DLG4, NLRP3, CPT1A, SLC1A1, SLC27A4, YAP1, SLC13A3, GREM1, ARMH4, AGER, LMNB2, CD46, SLC7A13, FTSJ1, CD59, FOXP3, CD8B, HAO2, DYNLT1, AQP3, SEMA6C, OR13C5, LYN, CACNA1B, ZC3H8, IGFBP1, PTPN6, MEFV, PTN, MED30, CAPN3, AMOTL1, SLC1A2, CLPB, BECN1, HBD, CCNB2, NSUN3, TOPORS, PSMD9, DACT1, DYNLL1, GABRA5, DEGS1, IK, REST, CCR6, PPIA, CCL24, GLRA2, PAK2, C1QA, RPH3A, ADRA1B, NCOR1, RAD21, CCDC186, RHO, BAK1, TENT5A, AGAP5, TBXAS1, BCKDHB, MIEF2, RTN3, USP17L17, SLC9A1, AXL, MTHFS, TBX3, LPAR1, CCAR1, SLC16A3, GMFG, AURKC, SLC16A7, CDK12, PEX26, LMTK2, BIK, DRG1, PARP2, PDE12, GPT, LCE3A, CD80, SLC38A2, ERBB2, TEP1, RILP, CHRM1, CDKN2A, CHRNA3, MRPL34, RAB30, CACHD1, IDE, CCL21, HAMP, LIPA, RPL11, TAF9, CDC5L, GBA1, ERCC5, NUP62, AP1S3, HLA-DRB5, NCAPG, FKBP6, C4BPA, INTU, EIF4A3, GOLGA4, ASTN1, GRIN3B, STAT3, CEP295NL, CFAP119, KCNJ5, GPI, APOA5, SH3TC2, CMTM6, KRT16, ACSM5, EDN2, HEYL, GCLC, DGKD, AK1, PCNA, BRS3, SELE, SYTL2, ADCY5, HSD17B10, GUSB, ASB5, ANKRD26, KMT5C, RGS14, ATP23, ATM, FEZ1, NLRC3, PDPK1, SEPTIN5, GABRE, IGF1, P2RY2, SLC6A1, GADD45B, IRF7, FGB, LRG1, APOA1, USB1, CARMIL2, S100A1, EPB41L5, FSCN1, HAVCR1, GPC1, LDLRAP1, CDS2, DCLK3, AZU1, FERMT2, GRIN2B, UNC13C, COL9A3, MICAL1, CPLX3, CDC50A, HOOK3, NOTCH3, EPHB2, NAA20, CENPF, FAAH, KLHL25, CHMP5, BBS2, IRGM, BAG6, SH3GLB1, IFNA4, SLU7, DLL3, AMOT, KHDRBS1, HDAC1, MYLK3, MYO7B, PDE8B, LANCL2, APOBEC3D, SHANK1, PDGFB, YWHAZ, BCL10, GSC, COL5A3, SLCO1A2, FICD, PLCE1, RFLNB, KLF5, PAX6, IKBIP, CTNNA1, CEBPB, DPP4, SMAD1, ITGA2, DRC1, SYBU, PDGFRA, FGF20, CLDN23, RAP2B, BAIAP2, AHR, ARHGEF15, ALPL
